Paper: PMC11371815 (part 3 of 5)
Source: Rummagene, which extracts columns of genes from supplementary tables. Genes are given as human symbols even where the study used another organism, and not in the table's order.

Column: 41467_2024_50632_MOESM4_ESM.xlsx-Fig_1c_-_Venn_Diagram_Lists-Unnamed_9
Genes (843): DCD, HSPD1, SMYD1, GAPDH, STBD1, COX6C, CUL3, PNPT1, LNPK, BCL2L13, LMCD1, PPA2, PDHB, MYOZ2, ATP2A2, HNRNPD, EEF1D, SIRT3, ART3, PBXIP1, TXN, SERPINB12, EIF4G1, FH, LMOD3, G3BP2, HBD, SRL, HIBCH, CASQ2, RTN2, PFKM, MFF, S100A7, COX4I1, MICOS13, LDHA, RPS28, SDHA, HNRNPH3, COPS4, NDUFS5, UQCRH, ACADS, GFM1, EEF1A1, PSMC2, TAGLN, SPR, ALDH3A2, CACNA2D1, CANX, PALLD, PYGB, SERPINC1, SIRT5, COQ8A, ECI2, TPR, HSP90B1, TMLHE, NDUFV3, HHATL, SH3BGR, KPNA1, PLIN2, TRDN, ABHD10, ALDH1L1, ANXA1, ACTN4, NNT, PDAP1, CIRBP, TLN1, ALDH1B1, CSTA, PHPT1, COX5A, CMBL, C1QBP, STUB1, ALDOA, CYC1, DYNC1H1, MYH9, COL6A3, CYB5R3, NEXN, SUCLG1, ACTA1, HINT3, RPS20, PSMD8, MYH6, UQCRQ, OSBP, IDH3B, XIRP2, LDHD, ACTN2, TNNC2, PGM1, MYBPH, CKMT2, MRPL49, SNTB1, NPM1, MSN, TPM3, FLNC, ECHDC2, S100A8, ATAD1, CA1, CLTC, ISOC2, CAP1, EDF1, SPTBN1, KPNA3, ATP5PD, MYH3, RPL7, RPL17, ANXA2, UBA1, FYCO1, VDAC1, ECPAS, UBE2V1, BANF1, PTCD3, TNNT3, SUOX, MGST3, SAR1B, SORBS1, VCP, GLRX, KPNB1, PDLIM7, NDUFA11, PPP1R3A, GPD1L, RPS11, ANK1, HSP90AB1, STAC3, SDHB, PAFAH1B1, GPI, FABP3, HINT2, MYL2, AK3, PGRMC2, DIABLO, SERBP1, PRDX1, FBP2, MLIP, DNAJB4, SPTB, CLU, MRPS23, DBI, SERPINB3, RPL10A, RPS7, CAP2, COQ9, C4orf54, RPL11, FERMT2, MECR, ENDOG, DGLUCY, PLIN3, BCAP31, PSMC4, SYNCRIP, AKR1B1, TALDO1, ACADSB, COPS2, GRHPR, RPS6KA3, DPYSL3, HSPG2, COQ5, GSTK1, SBDS, OCIAD1, COL1A2, UNC45B, DHRS7, ATP5F1B, RPS23, GRB2, CES2, AGL, PADI2, DNAJA2, SLIRP, ACSL1, KPNA4, NDUFS4, HDHD5, ATIC, RNH1, RALA, IMMT, PRKACA, LANCL1, ATP5IF1, CAPZA2, VDAC2, RPS16, NIT2, UBE2N, HSPA2, PSMC5, XIRP1, CAPN2, EIF5A, WDR1, EEA1, HOMER1, RCN2, MYLK2, PIP, RPS25, HAGH, DSP, BLVRB, IDH3A, BDH1, ATP5F1C, PROB1, HNRNPU, TXN2, UQCRC2, NDUFB7, COL1A1, CAND2, SYNE2, PLG, PHB1, AAMDC, ENDOD1, PRKAR1A, NDUFA13, COX5B, TMX3, MYH4, OGDH, EEF1A2, GGCT, GPX4, HSP90AA1, MYL1, PRKAR2A, MCU, ATP5MG, NIPSNAP3A, FECH, AKAP1, IDH2, PRDX2, UGGT1, LMNB2, ECHDC3, PSMB4, TST, IBA57, GPD2, CCT5, ADHFE1, HNRNPA0, NDUFB10, SPEG, MACROD1, TMED10, PSMC1, CSTB, PDP1, SRPRB, FLNB, NAXD, CSRP3, ECI1, EPRS1, HBB, DDX6, NFU1, ATP1A2, TPI1, FAHD2A, NUCB1, PRKRA, GYG1, PGAM2, ANXA5, RAB11B, LYPLA1, MRPL46, RAB2A, PARP1, RPL22, DHX9, RPS3, HSPB2, ME2, APOC3, PSAP, LDB3, ASPH, TOMM70, FGB, CYB5R1, PDLIM3, ADSS1, RAB18, ACSL3, MCEE, CCT4, YWHAB, NIBAN1, UQCRFS1, PMPCA, PRDX5, NDUFA7, P4HB, NAXE, NAPA, PTGES2, NRAP, TTN, PGK1, SMTNL2, NDUFA9, NOS1, RPL5, PGM5, JPH1, LACTB, EEF1G, REEP5, KGD4, MAVS, TWF2, SARS2, HSPB7, VAPA, KARS1, MYOM1, MYH10, RPS5, FTH1, PSMA3, NES, ACOT9, AKR7A2, IMPA2, MDH2, PCBD1, EEF2, RAC1, RTN4IP1, H4C16, ATP1A1, VCL, PPP3CA, LAMA2, KIF5B, CFL2, PHKG1, BCAP29, FKBP2, BAG3, MTX2, NDUFA6, DMD, PKM, ESYT1, CRYZ, PLEC, UQCRB, PVALB, DSC1, HNRNPK, ITGA7, MCCC2, LYRM7, HINT1, RTRAF, SLC25A4, GPX1, ETFDH, PCCA, SET, TCAP, RAB14, CDH13, PSMB6, DDX1, NDUFB9, MAPT, HNRNPA2B1, CISD1, HSDL2, NDUFA5, ABHD11, ATP5F1D, PRKAA2, SYNJ2BP, PPIB, PSMD6, PSMA7, CAVIN4, MT-CO2, SERPINB6, QDPR, ENO1, ISCA2, MYL3, MYBPC2, LRPAP1, ALDH4A1, RDX, PDLIM1, RPLP2, ESD, NDUFS3, ATP2A1, RMDN1, BTF3L4, SLC25A11, PDHA1, RIDA, NDUFC2, CYB5A, CD38, LAMB2, GSTM2, IVD, CCT6A, RARS1, CSDE1, ERP29, HSD17B8, SMTN, MYL11, NIPSNAP2, FN1, FLOT2, PCMT1, MCCC1, ETFB, ATP5F1A, EIF5, CCT2, OPA1, NT5C1A, PCBP1, SVIL, CAT, ATP5ME, CAPN1, SRSF1, PPIF, ME1, FGA, KLHL40, CASP14, PERM1, SNTA1, TRAP1, ABCF1, PFN1, CAMK2B, COL3A1, RPN1, SGCA, NDUFS8, IDH3G, HBA2, CHCHD3, TSFM, FARSA, S100A9, GOT2, FLNA, RPL38, PHKB, MYH1, PMPCB, HNRNPM, DLAT, SGCB, ADPRHL1, NIPSNAP3B, ARG1, LRRC20, USO1, SGCD, CAVIN1, SND1, ITGB1, ALDH1A1, SOD1, TF, CPT2, RAB21, PA2G4, OLA1, NDUFA2, RPS14, PREB, SDR39U1, HSPA5, XRCC6, COX7A1, HP, CKB, DBT, TFAM, HSPB3, MYOM2, PSMD11, ACAA1, ACAA2, NACA, MDH1, CUL5, SAMM50, PEBP1, CCT7, CASQ1, GRPEL1, HSPB6, APOH, HADH, AGMAT, HSD17B10, TNNC1, PDLIM5, NT5C3A, SOD2, GANAB, TRMT10C, TPD52L2, DES, HCCS, SCCPDH, LGALS1, CRAT, APOB, COBL, TUFM, PARK7, PSMB2, PSMB3, MYOM3, NDRG2, CLIP1, AIMP1, LAMC1, ALDH9A1, PSMC3, GOT1, DNM2, TRIM54, NDUFB3, HRC, CTSD, FKBP1A, SFXN1, ADH5, SNTB2, EIF3J, PSMA4, IMPA1, NDUFA8, TXLNB, PRR33, PREP, TRIM72, RPS19, AHNAK, FAHD1, PLIN4, DDX3X, PYGM, TMEM143, COXFA4, DDB1, UQCR10, ETFA, CA3, SSBP1, ALPK3, NDUFAF2, KTN1, HSPB8, DYSF, RPL24, TCP1, ACTN3, AMPD1, TIMM50, ATP5PO, HSPE1, BAG2, GCSH, AZGP1, PACSIN3, DAG1, PSMB1, COQ7, ACYP2, PDK2, APOBEC2, SLC27A1, TMOD4, PSMA5, GBE1, SYNPO2, ENO3, IPO5, SYNM, PSMC6, ECH1, ADSL, FHL3, DMAC2L, CALR, NDUFB11, MYOZ3, TMOD1, YWHAE, HSPA8, CAPZB, VAPB, ATAD3A, RPLP0, RPS10, CMYA5, RPS12, DDRGK1, PSMD12, PURA, MYL6B, QARS1, CAPN3, DSG1, FIS1, FABP5, CDC42, HADHA, ACAD8, ANP32A, BIN1, HNRNPL, VDAC3, DCXR, KLHL41, TNNT1, PSMD1, NDUFB6, MYO18A, CPT1B, FGG, TRIP10, COL6A1, HSD17B4, ACAT1, LRPPRC, UGP2, DARS1, GSR, CCDC124, RACK1, CACNB1, ELOB, CAMK2D, TLN2, SYNPO2L, ALDH2, STIM1, EPHX1, DLST, COQ3, NDUFA12, C3, NAMPT, EEF1B2, RAB10, FKBP3, SLC25A12, SLC25A3, GLO1, CAV1, TNNI2, APOO, NUCLEOLIN, PABPC4, EIF2S3, MYOZ1, PSMB5, PSMA2, CFL1, CALU, RYR1, CHCHD4, DNM1L, ANXA6, PPP2R1A, APOA1, DCN, MYH7, FARSB, CAB39, EIF2S1, OBSCN, TOM1, NAP1L4, VIM, RNF123, PCYOX1, PITRM1, DYNC1LI1, RPL23, TNNI1, PSMB7, NDUFS1, TPT1, ECHS1, HSPB1, EMD, PLGRKT, SLC16A3, TACO1, HADHB, LAP3, LMNA, SGCG, ST13, APOOL, AIFM1, PSMD3, STIP1, RAB5B, MYH2, IQGAP1, SYNPO, FUNDC2, STXBP3, PSMD13, EIF3E, RPL35A, HSPA4, ACOT13, RAD23B, CAMK2A, SYNC, SEC22B, VWF, CA2, PSME1, PHB2, USP14, COX6B1, AUH, TOLLIP, RDH13, C10orf71, MMUT, YWHAG, UQCC2, LRRC39, L2HGDH, SUCLG2, IARS2, NDUFS2, RTCB, MTCH2, TIMM44, PRDX6, ACTR1A, XRCC5, NLRX1, CKM, HIBADH, GLRX5, PSMD14, HNRNPDL, COL6A2, JSRP1, H1-2, CHP1, GPT, LRRC47, YWHAZ, RPL12, RPS3A, HNRNPA3, UQCRC1, PPIA, TPM2, BLMH, ATP1B1, MLEC, AHCY, SFPQ, PDCD6IP, RTN4, FHOD1, LMAN1, YBX3, NSFL1C, DNAJA3, EHD2, PRXL2A, NDUFB4, PSMA1, RAB7A, LDHB, JPH2, ALDH6A1, CBR4, GYS1, BSG, MTHFD1, EIF4A2, STOML2, FLOT1, NSF, ALDH5A1, TPP2, DUSP3, LETM1

Column: 41467_2024_50632_MOESM4_ESM.xlsx-Fig_1e_f_g_Sig_Fusion_Limma-Unnamed_49; 41467_2024_50632_MOESM7_ESM.xlsx-Fig4b_M-TI_PREvsPOST_Reisman-EnsemblGeneID; 41467_2024_50632_MOESM7_ESM.xlsx-S-TI_PREvsPOST_Reisman-EnsemblGeneID; 41467_2024_50632_MOESM7_ESM.xlsx-M-TII_PREvsPOST_Reisman-EnsemblGeneID; 41467_2024_50632_MOESM7_ESM.xlsx-S-TII_PREvsPOST_Reisman-EnsemblGeneID; and 2 more
Genes (1483): CYB5A, GSR, RPS10, EIF1, PCMT1, NDUFA8, DCN, PLIN4, FUS, PLIN2, CLASP1, DST, MYL11, ECHDC1, KRT6B, ACTR1A, BCAP31, ENDOG, NAXD, CAB39, BANF1, ROCK2, PALMD, ATP2A2, CCT2, ATP5F1E, CISD1, ATP6V1H, IGLL5, CRYZ, PREB, PELO, PSMA4, NTPCR, SLC25A12, MAP2K4, HBB, ART3, ERP29, STRN3, CIRBP, CCT8, HMBS, EIF4A2, SUOX, TXLNB, FKBP1A, SEPTIN11, ATP2A1, TPD52L2, LMNA, CSTA, ETFDH, PAICS, PTRH2, FKBP2, MRPL49, SLC25A4, TRMT10C, MMUT, COQ7, MDH2, PRKAR2A, MIMS1, CRKL, ITIH4, PIN1, GPT2, HSP90AB1, PACSIN3, PAK1, HAGH, PARVB, LAMC1, APPL1, COX5B, CALML5, GALM, TPPP, TNS1, COA6, SPTAN1, BTF3L4, KPNA6, CPT2, LYRM7, SERPINA3, NEXN, FTH1, FLNA, A1BG, S100A13, CP, CD36, CLU, OXSR1, MRPL1, OPTN, IMPDH2, NDUFB9, GPD1, PSPC1, COL4A2, RPS11, CBR4, CSNK2A1, GPX1, SOD1, FGG, EML1, PGK1, SDHB, NES, MTAP, MYH7, ATP5F1B, AFG3L2, SPAG9, NPM1, EIF6, UBA52, NDUFA10, HINT1, UBE2K, LETM1, MCEE, GORASP2, PHB2, PPIL1, S100A1, TAGLN, HNRNPU, FAHD2A, SNX3, PDHA1, ST13, C10orf71, SARS1, HARS1, FECH, CACNA1S, EIF3G, MYPN, DYNC1H1, RTCB, NDUFB8, JPH2, ETFA, LMOD3, UBA1, PSMC6, KLHL41, HINT2, ASAH1, SUCLA2, IDH1, REEP5, AARS1, ILK, S100A10, TAGLN2, ECI2, PARK7, RPRD1B, COQ6, NSUN2, DCPH1, NAMPT, G3BP2, NENF, HMGCL, DNM2, NDUFB5, UGGT1, DBNL, STAC3, VCL, TRDN, ANXA11, ALDH9A1, IDH2, ATP5PB, ENOPH1, TARDBP, CSE1L, YWHAH, DENR, AGMAT, TPM4, RAB11B, HADHA, ATP1B1, RCN1, CAVIN1, SGCA, EIF1AX, RPS16, ARL3, TXNRD1, KRT14, XRCC6, SARNP, GLOD4, LAMB1, DYNC1LI2, SRSF4, TRA2B, RNF123, PGAM2, FXR1, APOA1, FAHD1, FHL3, NUBPL, SPEG, NT5C1A, PDLIM5, PSMC1, BOLA3, CKAP5, STXBP3, NRAP, HEBP2, CYB5R1, NHLRC2, APEH, AQP1, CLIP1, NNT, C11orf58, PKIA, HNRNPH2, LAMA2, RTRAF, HNRNPUL2, MYOZ2, LDHD, NAXE, SPCS3, PDCD6IP, CKB, VWF, DLD, NUCLEOLIN, ABCB7, TSFM, MDH1, TOM1L2, PPTC7, CAVIN2, L2HGDH, NUDC, ALDH3A2, RAB5C, NPLOC4, MRPL41, CPT1B, ACAA2, ANXA1, COL3A1, MRPL9, PRKAB2, STMN2, COPS7A, GLRX5, SNX6, MYO18A, CNP, ATP5ME, LRRC20, SLC16A3, HOOK3, NIPSNAP3B, OCIAD1, BPGM, ISOC1, DCTN4, NARS1, HSPA4, ME1, RAP1A, LMO7, GSDMA, ATP5PO, NDUFV1, S100A7, DGLUCY, CYB5B, PLAA, TXNDC12, HSD17B10, LIMCH1, PRPSAP2, EIF2S3, SPTB, HMGB1, LAP3, HSPB6, GDI1, TBCA, GPX4, MYO18B, SPTBN1, LASP1, PSMD8, OTOL1, MAP2K1, PRDX2, FABP5, PCYT2, SCCPDH, PABPC4, LMCD1, NIT2, UBA3, APOC3, CSRP3, YARS1, MYL3, PFN2, GCDH, DCTN1, FGA, ITGB1, GPHN, FAF1, SERPINB12, IDI1, UQCC2, HNRNPK, VDAC3, RWDD1, RBMX, DECR1, NDUFS7, GMFB, ERLIN2, ARHGAP1, APOO, ANXA4, GOT1, SYNPO, LAMB2, SEC22B, ANK2, AHCY, MAPRE1, PLIN5, PPIL3, COL18A1, PYGM, HNRNPM, STBD1, ANXA6, EIF2S1, CYCS, RPLP2, CASQ2, RPS6KA3, MRPS23, PARP1, SCRN3, PRKG1, LRRC39, TUBA1B, PLIN3, CSDE1, HSPA9, SUGT1, BPNT1, MRPS31, PGLS, NT5DC1, CORO6, RTN4IP1, MCU, CALR, PDLIM3, PSMA6, TTN, TNNC1, ACADM, PCBD1, MTHFD1, SERBP1, DCUN1D1, GSS, KLC1, NDUFS4, EEF1A2, RPS12, EIF3J, SRL, UQCRC1, KLHL40, PPID, ATP5F1C, NAE1, STAU2, PRKRA, KPNA3, VDAC2, ETF1, HHATL, HBS1L, ACTA2, TWF2, PDLIM1, MRPL48, UFD1, USP13, CAV1, MYH15, SERPINB3, RPL11, CAP2, ADK, NDUFV3, KRT1, OBSCN, SEPTIN7, PALLD, DDX19B, EMC2, H1-0, RAB2A, XRCC5, C1QBP, TACO1, G3BP1, KHDRBS1, EMD, EEA1, NIBAN1, CTSD, SLMAP, MYOZ1, CCT3, RCSD1, HUWE1, SSB, DAP3, MLIP, STOM, SLC25A11, IMMT, MGST3, UBAP2, ABHD10, DARS1, STIP1, CBR1, PEPD, PAFAH1B1, PGAM1, DDX3X, GGCT, PSMA5, AK1, FGB, SDHA, EIF3F, NAPA, CRK, ALDH1L1, CUL1, MYL6, DMD, RAD23A, TF, MICOS13, SUB1, PRDX3, MRPS22, PCCA, SFPQ, MYLK2, SKP1, PRELP, SRSF1, SPRYD4, CALD1, CRYAB, APRT, KRT10, NONO, AIFM1, MAPK12, IDH3B, HNRNPA3, TGM2, HDDC2, COX7A2L, CASQ1, ACO1, DYNC1I2, HOMER1, TUFM, KPNB1, WDR44, ADH1B, DNAJB4, EEF1A1, EIF4E, HSPB3, KIF5B, GSN, CYC1, PHKG1, DNAJB5, MCAM, AUH, ACAA1, TUBB4A, STRAP, NDRG2, DCTN2, COL1A2, MAVS, ATP5PF, DSP, HSPE1, COX5A, PRRC1, AKR1B1, HNRNPA2B1, PSMA2, PDHB, SLK, XPO1, ECI1, RPS28, ANK1, RANBP1, DEPTOR, ANKRD2, H2BC21, RPL9, PDIA6, APOOL, TGFBI, APOD, DDX6, FDPS, CFL2, SNTA1, PPM1A, MARCKS, TBC1D17, OXCT1, ISOC2, COL15A1, SNCA, AHSG, MICU1, UBXN6, PPP2R5A, NQO2, DNPH1, PCYOX1, ACSS1, UBAP2L, ADSL, ANP32A, EPHX1, CAND1, ENO2, HADH, CUL5, PLEC, FHOD1, IST1, GLRX, CKMT2, ACOT13, MYL6B, SORBS1, CACNA2D1, NDUFA7, MRPL39, ATP6V1A, PNPO, ECPAS, PPP5C, RPLP0, PDK2, UQCRC2, PSMB7, SLC4A1, AHNAK, PHKB, PMM2, LONP1, NME1, TRIM54, FLNB, EZR, TNPO1, FERMT2, CYRIB, DNAJC7, KRT78, UGP2, CAPN3, HSPA2, SYNJ2BP, AMPD1, H1-2, DYSF, TTC1, PTGES2, ILF3, DYNLRB1, CDV3, SYNC, CLTC, ISCA2, MIA3, KLHL31, HK1, PLPBP, BLVRB, NUCKS1, MVP, RAB21, PBXIP1, BCAM, PCBP1, HPX, MYH4, LACTB, DUSP3, NDUFA11, HP, EIF3CL, UQCRB, PRKAR1A, CAPN1, HNRNPH3, RAB1B, GANAB, SIRT5, MYH3, MAPRE3, RPL22, DHODH, CS, MRPS33, NAPG, IBA57, HPRT1, PMPCB, RARS1, FUBP1, ACOT9, DLST, GPD1L, ARL6IP5, HSPB8, CMBL, LRPPRC, STOML2, PSMB6, TPI1, ACADVL, SNX2, TOMM34, FBP2, GBE1, RTCA, TRIP10, ACAD8, GLUD1, ATP5MJ, ORM2, RAB7A, HIBADH, ECHS1, OGDH, HNRNPD, IPO7, HSDL2, FLNC, BZW2, CAMK2A, SVIL, TRIM72, PGM5, YME1L1, ELOB, XIRP1, ATP5F1A, EDF1, MAP2K2, TBCB, PSMD9, SERPINB1, GPT, KARS1, TIPRL, NAP1L1, PRUNE1, ATP2B1, USP14, PPP1R3A, ACADS, KIFBP, BNIP3, PPP2CA, YBX3, IDH3G, SNRPD2, RIDA, PDHX, MYO1C, OPA1, MAP4, SFXN1, PUDP, RPS8, MRPL40, GSTM2, TRIM28, TPM1, NLRX1, LUM, H2AX, SUMO2, STIM1, GRSF1, PITPNA, CAT, UBAC1, ESYT2, CES2, ATXN2, UBE2G1, ECHDC3, CAPZA1, MAP2K6, MRPS35, ALDH1A1, NDUFS5, EHBP1L1, AKR7A2, NPEPPS, IARS2, EHD1, NDUFA12, RPN1, TCP1, SCO1, YWHAQ, NMNAT1, ANXA5, GLRX3, TXN2, ORM1, PTPA, PSMB5, TXNDC17, PTGES3, PSMA1, RPL12, PSAP, ATG3, MYBPH, EPDR1, UBE2N, SPTA1, PREP, GYG1, CLIC4, LYPLA2, YWHAG, SGCG, CYB5R3, LYPLA1, ACSF2, PIP, SRP68, GADD45GIP1, HSPA5, FXN, MRPL46, JPH1, HRC, DSTN, SUCLG2, SPAG7, COQ5, ALAD, CST3, NDUFA13, ALDH2, AIMP2, BKGD, PRMT5, SMTNL2, DNAJA2, EIF3H, DAG1, COBL, PRXL2A, C3, COX4I1, FHL1, WBP2, DSG1, UBE3A, EIF4B, PDXK, VAT1, XPNPEP1, MYOZ3, BCKDHA, GRPEL1, SERPING1, CAPZA2, TARS1, MYH8, AKAP1, ANXA2, JSRP1, RANGAP1, SF3B1, GPD2, DNAJC19, MAP2K3, PDIA4, PDLIM7, RMDN1, UCHL3, PPP1R12B, RRAS2, EIF3I, CKM, PPP3R1, AKR1A1, P4HB, PPP1R2, PHKA1, PPP2R3A, GSTK1, SYNPO2L, ARPC4, ENDOD1, SMTN, COPS4, ACO2, ADPRS, TNNC2, MSRB2, QDPR, THOP1, WASHC2A, AZGP1, HSPB7, FARSA, VPS29, GAMT, MECR, MAPKAPK3, TFG, COPS3, ALDOC, VBP1, SETD7, RPS19, ATP1A1, ITGB1BP2, CAPZB, GYS1, GRB2, PTCD3, TOLLIP, ENO3, MYH10, PPP3CB, PPP1R1A, CHMP4B, GCN1, PADI2, KPNA4, RPL23, PSMA7, CPPED1, OTUB1, SMS, PDLIM2, BSG, ACP1, MYH1, NDUFB10, AKAP12, TMEM143, PSMB1, VDAC1, SNRPD3, PSMA3, TMX3, HNRNPA1, TUBA4A, DNAJB6, ARPC5L, PDIA3, PPA2, NMNAT3, EPS15L1, ANXA3, ACSL1, AIMP1, IDH3A, TPR, PEBP1, KRT9, PROB1, APOB, PTGR2, ALDH4A1, GAPDH, TMOD4, MYOM1, BTF3, RSU1, DSC1, PLG, NDUFS2, AKR1C2, CMYA5, ABHD14B, NEB, ENO1, USO1, FKBP3, MRPS27, PHYH, PTGR1, GSPT1, SAR1B, ASPA, SPG7, SYPL2, GFM1, NDUFA9, SBDS, RPL10A, SYNPO2, DAZAP1, DHX9, ITGA7, TMT1A, ISCU, GC, ATP5MF, RAB18, COX19, PPP2R2A, NUDT9, SLC27A1, DBT, NDUFB3, DDX1, MRPL44, ESYT1, TLN2, MTDH, MYL2, CHMP2A, TUBB2A, NDUFB11, UQCRFS1, GCLM, PSMC3, NDUFAF2, VAPA, PPIF, PSMD1, MSI2, COL6A3, DIABLO, PTRHD1, CAND2, TACC2, ALDH7A1, EIF3B, CLPP, TALDO1, HMGA1, VTN, MYL1, STX7, PRKCSH, COQ3, CCT7, HSD17B4, NDUFA5, SNTB1, PA2G4, NDUFB4, MYL4, NDUFS8, CSTB, ATP5F1D, EHD2, RYR1, TTR, MB, GSTM1, DCD, RPN2, IMPA1, CALU, MUSTN1, KTN1, ECHDC2, OLA1, SYNCRIP, SYNE2, GSTZ1, NIPSNAP3A, MYOM3, DYNLL2, NACA, TRAP1, DCAF6, LAMA4, COPS5, PDAP1, SUCLG1, ATP5MG, APCS, ACTA1, CACYBP, PNPT1, PLS3, COL6A2, PRDX6, FABP4, SDR39U1, DPYSL3, RAB10, A2M, CNPY2, ETFB, PCYT1A, GPS1, BLMH, WARS1, IPO5, PPP2R1A, PRKAG1, ALYREF, PGD, CCT5, FN3K, CAVIN4, SCRN2, WDR1, ATAD3A, APEX1, UNC45B, APOBEC2, F2, GOT2, MLYCD, MPST, XIRP2, EIF5, FARSB, PPA1, PSMD10, ABHD11, SGTA, UFL1, DDX17, MPI, ATP5MK, CA3, VPS4A, GYPC, SIRT3, NSFL1C, CZIB, RPL5, GARS1, TMOD1, COL6A1, EPRS1, RPS14, PACSIN2, CAMK2B, AKR1C3, COPS6, CCT4, BCKDHB, DNAJA4, EEF1G, LMAN1, NDUFV2, VCP, STUB1, ACADSB, CHCHD4, COQ9, DDRGK1, NT5C, FKBP5, KPNA1, CLYBL, ATP1A2, MFF, HBD, CAMK2G, EIF3L, SPR, CNDP2, LRPAP1, MRPS28, TNNT1, COX7C, SLIRP, CAPRIN1, SKIC3, CLTB, HDHD5, PSMD13, FYCO1, ELOC, EPB41L2, SBSN, TATDN3, METAP2, LMNB2, YWHAB, COL1A1, UQCRQ, SNX12, ASS1, ADIPOQ, SCFD1, CHMP1B, CASP14, PMPCA, QARS1, CAPN2, COX7A1, GRHPR, TFAM, CAP1, LGALS1, NUCB1, DMAC2L, TATDN1, DCXR, RPL17, PPP1R14C, RPL35A, FUNDC2, MAT2A, LDB3, EIF4G1, SH3BGR, TIMM44, PSMC2, LRRC47, CD38, RPS7, AAMDC, OGN, FIS1, CAST, ATIC, RRAD, SLC25A3, ACTB, RNPEP, FTL, TLN1, ABLIM2, CBX3, TPM3, CDC37, RPL38, MAOB, ALDH1B1, GLUL, PDCD5, GYPA, SH3GLB1, CA1, RPA3, TMED10, NOS1, VAPB, HSPG2, SERPINC1, DPP3, FLOT2, LGALS3, MYH9, KHSRP, NID2, TNNI1, TPPP3, EEF2, RPL23A, HSPB2, ACTN3, DDAH1, PGP, NDUFS6, TRIM25, CSRP1, PPP1R12A, APOH, IDI2, COXFA4, TCAP, ASPH, DNM1L, PCCB, STX4, RAC1, ACTR1B, RAN, MYOT, PTPN11, GDI2, MACROD1, KNG1, HSPA8, AGL, PPP1R7, CACNB1, HINT3, PFKM, HNRNPAB, SELENBP1, RALA, CAMK2D, TKFC, NDUFAF3, GSTM3, UCHL1, MTPN, NDUFA2, FABP3, CA2, DYNC1LI1, RPS23, DHRS7, SCP2, HDGF, CCDC127, MYH14, RHOA, VIM, EIF2S2, LDHB, MTIF2, MRPL50, PKM, NFU1, MTX2, RPL24, GSTP1, BROX, PCNP, PPIA, HTRA2, UBE2M, PURB, TPM2, NUTF2, SET, RAB14, RPS20, PYGB, ALDH5A1, LANCL1, MSN, PRKAA2, GLO1, RPSA, BIN1, CMPK1, ACSL3, RPL7, SQOR, SRPRB, MYH2, ACAT1, GNPDA1, FH, MRPL53, ANXA7, PGM1, CUTC, OPLAH, OSBP, PON1, NID1, HNRNPF, HSPD1, ENSA, ACYP2, CAPNS1, NDUFB6, PEX19, PRDX1, PSMD5, AK2, APOA2, CHCHD3, ANK3, PHYKPL, MTRES1, S100A9, MAPRE2, RTN2, HNRNPC, TMLHE, UQCRH, PSMD2, RAB5B, CRAT, NDUFB7, ADHFE1, MME, IGFN1, ACOT1, PGRMC2, LNPK, COPS2, AHSA1, PCBP2, RTN4, SEPTIN2, EIF4H, PRDX5, MYBPC1, EPN1, GNAS, PPP3CA, PAK2, CHMP5, ACTN1, RPS5, SERPINB6, TIMM50, CFL1, NDUFAF4, CRIP2, LMOD2, RPS3, PSMD6, HSPB1, BAG3, SGCD, PSMD11, EIF4G2, YWHAZ, FILIP1, TPT1, TPP2, CLIC5, INPP1, AK3, HNRNPA0, TST, ADH5, RAD23B, ALPK3, GSTO1, CCDC124, CHP1, NT5C3A, UQCR10, EHD4, NDUFC2, UBE2L3, MYBPC2, CDH13, VPS35, PTMS, PSMB2, ATPAF1, TOM1, ARHGDIA, ADSS1, HSP90B1, PPT1, HRG, RDX, ABLIM1, EIF3E, PHB1, ESD, COX6B1, HDLBP, PSMB4, ME2, USP15, HADHB, MTIF3, SYNM, SND1, LCP1, PIN4, HNRNPDL, RPS3A, DES, PFDN2, IQGAP1, FN1, GCSH, DBI, EIF2A, PFN1, CUL3, PSMD4, PITRM1, BCL2L13, COQ8A, PSMD12, EPS15, CDC42, ACY1, DLAT, MRPS7, SGCB, IVD, DTNA, MRPL58, SAMM50, MLEC, PPIB, TXNL1, ATP5PD, HCCS, S100A8, ARG1, TXN, RACK1, S100A4, NIPSNAP2, MTFR1L, ADPRHL1, PHPT1, MPP1, PDP1, USP5, PSMC5, MCCC1, ACTBL2, SMYD1, JPT1, CCT6A, HMOX1, PSMD14, PSMD3, LTA4H, HSP90AA1, DPYSL2, ACTN2, FKBP4, TOMM70, PURA, RUVBL2, ALDH6A1, COPS8, PLGRKT, HDHD2, COX6C, DDB1, MYH6, HIBCH, RCN2, IMPA2, BAG2, RPL14, ALDOA

Column: 41467_2024_50632_MOESM4_ESM.xlsx-Fig_1e_f_g_Sig_Fusion_Limma-Unnamed_50; 41467_2024_50632_MOESM7_ESM.xlsx-Fig4b_M-TI_PREvsPOST_Reisman-Symbol; 41467_2024_50632_MOESM7_ESM.xlsx-S-TI_PREvsPOST_Reisman-Symbol; 41467_2024_50632_MOESM7_ESM.xlsx-M-TII_PREvsPOST_Reisman-Symbol; 41467_2024_50632_MOESM7_ESM.xlsx-S-TII_PREvsPOST_Reisman-Symbol; and 2 more
Genes (1569): GCLM, TUBB4A, RACK1, PCYT2, NDUFS2, NPEPPS, RPSA, NME1, PLGRKT, PTRHD1, LDB3, ATAD1, ANXA1, TLN2, VWF, CSDE1, CA1, MB, LAMA2, SYNC, GPD2, CCT2, EHD1, RYR1, GLO1, MAPRE3, GNAS, TST, MYOM3, SUCLG1, CALU, SEPTIN2, PSAP, HSPA8, KLC1, TXLNB, SYNCRIP, ATP5MF, FABP3, PSMA2, MYH15, COQ7, PRKAA2, TGM2, PPP1R7, PBXIP1, CBR1, SF3B1, SFXN1, PDLIM5, COBL, NHLRC2, RPL12, KPNA3, PDK2, GSTM1, PALMD, TNNT1, PRKAR1A, ACOT1, LRRC47, F2, EIF5A, STRN3, HSPD1, TIMM44, CAVIN1, ACY1, PPIB, MAT2A, RPL23, PRKAG1, LANCL1, ACADS, ETFA, IDH3A, RPS10, GLRX5, SPRYD4, ALDH6A1, LDHB, HPX, MCAM, TGFBI, ERP29, MUSTN1, CLIP1, TRIP10, PDP1, SPTAN1, ACO2, S100A1, TXNDC12, ACTA1, IVD, RTN4, CUTC, COX7C, KRT78, PLG, COPS2, NUCKS1, CYB5R1, PEPD, DBI, SARS1, IMPDH2, HTRA2, NAP1L1, VBP1, FAHD1, MTIF2, VIM, TMX3, NDUFB5, PGM1, ADSL, RPS16, TMED10, ABLIM1, PSMC5, SSB, USP13, ITIH4, GPI, FH, ADHFE1, COX6C, SELENBP1, ALDH1L1, PSMB6, SQOR, PMPCB, CAPRIN1, ACADM, MAPT, ENO3, DPYSL2, CACNA1S, ATP5PF, AFG3L2, NID1, TALDO1, EML1, NDUFB10, UFL1, NID2, TXNL1, SERPINB1, NDUFB3, GLUL, SNRPD2, DLST, ALYREF, PIN4, WBP2, ASAH1, CRAT, PTRH2, RPL10A, TOMM70, H1-0, SERBP1, IQGAP1, FABP4, ANK3, NDUFB6, RPS7, EIF4G1, TBCA, RPS8, BLVRB, UBE2L3, NAPA, USP14, DCTN2, FERMT2, ATAD3A, FHL3, NDUFB9, MYL2, BCKDHB, CACNB1, LONP1, NDRG2, NAE1, NPM1, RPS17, SH3BGR, DDT, BROX, PCNP, FDPS, OTOL1, GC, ACTR1A, GDI1, RPS14, RPS3, GSDMA, MTIF3, NXN, PDLIM1, PSMB4, PTGES2, PSMD11, LRPAP1, MRPL41, CBX3, GPS1, APRT, CAMK2A, HNRNPH1, PPP2CA, HLA-DRA, EIF4E, SGCB, SERPINC1, RALA, MYOZ2, DPP3, MMUT, APOBEC2, SERPINA1, MTAP, APOD, AAMDC, SLC16A1, ACAA2, PSMD9, ORM1, TLN1, DCPH1, PABPC4, MLYCD, PITRM1, PSMB3, NUCLEOLIN, COL4A2, FGB, RPL14, COL6A2, TPP2, DCD, CSRP1, DCUN1D1, NDUFV1, SLC27A1, COX5B, UFD1, COL6A1, ETF1, MTHFD1, C3, RHOA, CUL5, ESYT1, ACTN4, UBAP2L, ABLIM2, TMOD1, PMM2, TATDN1, EHD4, DES, CAMK2B, A2M, PGP, RAB11B, USO1, MCCC2, TUBA4A, ABHD14B, GYS1, EIF3CL, PKIA, CSTB, PTPA, SOD2, SLC2A4, PSMD8, BCKDHA, PDCD6IP, ME1, LMNB2, DNAJA2, EPS15, NDUFA7, RPL11, CKMT2, CAND2, KRT6B, CALML5, ETFB, SORBS1, ACYP2, DNAJA3, NMNAT1, PURA, SMS, HIBADH, PREB, EHBP1L1, SKIC3, ATP5F1B, FLNC, EIF2S3, EZR, GLRX3, PPP2R5A, PTPN11, LMOD2, PYGM, RPL35A, DST, HNRNPA0, MAVS, NSF, PFN1, SLC25A11, PDCD5, HARS1, FTL, EIF2A, SNX6, MAOB, ATP5MJ, IDH1, RTRAF, TNS1, DYNLRB1, RAB5B, PTMS, ABHD11, NDUFB4, MYOT, SLC25A4, RSU1, GPX1, BSG, MYBPC2, UBA1, CPPED1, RDX, RPS3A, RPA3, BCAM, ADH1B, BAG2, ATP5MK, RAB10, OPLAH, SUCLG2, EIF2S2, HHATL, STOML2, ITGB1, PDHA1, ATP5F1E, PRDX6, AGL, HRAS, ANK2, APOA1, FUS, TF, CLIC5, CAST, ANXA11, XIRP2, HNRNPU, LMO7, PPP5C, APCS, KLHL40, UQCRH, ALDH2, L2HGDH, RUVBL2, HNRNPH2, NENF, CASQ1, COPS3, MPI, GSN, SLC25A24, SCFD1, C1QBP, STXBP3, SNTA1, ATP5PB, PPA2, PGLS, BCAP31, HUWE1, UBE3A, ESD, ACP1, APOOL, SND1, MAP2K6, SDHA, RPLP2, ATP5F1D, LMAN1, GSS, HMBS, AK2, COL3A1, KHSRP, TPM2, MYH9, RAB5C, CYCS, HSD17B4, SGCG, TUBA1B, KRT1, OGN, TXN2, CRIP2, PDIA6, MATR3, LIMCH1, LGALS3, ACSL1, COX7A2L, GFM1, UBAP2, CASQ2, DNM2, PSME1, PPA1, CA2, FXN, OXSR1, SEPTIN7, PROB1, HNRNPD, RAB18, PSME2, RPLP0, DECR1, NEXN, CAVIN4, ALDH7A1, SPTA1, PPP1R1A, COX7A1, ADK, PSMD2, MRPL53, ACTA2, MSRB2, CAPNS1, NNT, FGG, TARDBP, EIF3F, ARL3, RNF123, MAPRE1, PSMD6, CSNK2A1, SUGT1, EMC2, NOS1, PPP1R12A, SAR1B, TAGLN, MSI2, PTGES3, PFN2, ORM2, KARS1, GARS1, COA6, XRCC5, EIF4H, ESYT2, TNNC2, ABHD10, AHNAK, ATP2B1, MLIP, TOM1, PADI2, ANXA3, CA3, CAT, ENDOD1, GCN1, NAXD, HDHD2, DCTN1, STMN2, SDR39U1, ENOPH1, CLTB, UQCRC1, PON1, EIF3L, RCSD1, YWHAH, SRL, TNXB, MYO18B, HNRNPA3, EIF1, SEPTIN9, ATP6V1A, FUBP1, DGLUCY, NFU1, ACAT1, MYH14, NDUFA12, SUB1, AZGP1, HADHA, LRPPRC, JPT1, TPD52L2, CLTC, ANKRD2, HINT2, LAMB2, BDH1, RANBP1, EPDR1, CISD1, DHRS7, TPM3, TRMT10C, GSPT1, USP5, SGTA, ISOC2, SNRPD3, CRKL, IMPA1, FILIP1, EIF3G, COL1A2, ACSF2, JPH1, ISCU, GSR, LMNA, MYBPC1, MARCKS, ELOC, COX4I1, ISCA2, TKFC, SGCA, IMMT, PFDN2, PPIA, ETFDH, RPN2, COQ3, IARS2, PCCA, ITGA7, AKR1C2, SEPTIN11, TPM4, SCRN2, RPS28, MYH10, ILK, ATP5PD, MFF, WDR44, DUSP29, RDH13, SNX12, LRRC39, FABP5, SMYD1, THOP1, EEF1D, SYNPO2L, PCBP2, CCT8, TRA2B, EPB41L2, ANP32A, GYPC, SGCD, TAGLN2, VPS35, GANAB, FN1, CPT1B, VAPB, SYNE2, LAMC1, VAT1, DUSP3, DAG1, SERPINB3, ALDH9A1, TRAP1, MIA3, CAV1, RPS20, NDUFA2, ATP5F1C, PPP1R3A, EPN1, EIF1AX, MRPS31, TBCB, IPO7, EHD2, BCL2L13, PLIN2, APOH, RARS1, GCSH, C10orf71, NAMPT, ATXN2, S100A9, MRPS23, ANXA6, EIF2S1, RPS12, EIF3K, SYNPO, DBT, NDUFS4, COPS5, SLC16A3, COL18A1, ACSS1, VTN, SNTB1, ENDOG, NSFL1C, HNRNPA1, ART3, DARS1, TNNT3, RPS23, KIFBP, LRRC20, SPCS3, VDAC1, HBD, FKBP1A, SBDS, PHKA1, TACC2, HSD17B8, MYL11, ALAD, SPTBN1, CYB5B, PSMB2, HIBCH, NDUFA8, ACTR1B, CFL2, MRPL48, GNPDA1, SRSF1, HNRNPM, PSMC2, CHMP5, BIN1, BKGD, RAB7A, DPYSL3, FECH, NDUFS6, TRIM72, PRRC1, OTUB1, ARHGDIA, KRT14, ACSL3, KHDRBS1, PDIA4, RCN2, PRELP, GPT, EEF2, SFPQ, H2BC21, CKM, MTPN, TFAM, PSMD4, WASHC2A, PSMD13, SNTB2, PDLIM2, JSRP1, NT5C1A, PDLIM7, HNRNPH3, PCYOX1, CCT7, RAD23B, FYCO1, NAPG, COPS6, UBE2N, DNAJB4, PSMA3, APOC3, PSMC6, PPIL1, ITGB1BP2, DYNLL2, XPNPEP1, KIF5B, TPPP3, DNAJC7, PARP1, LMOD3, TNPO1, RPL22, LAP3, PACSIN3, PURB, DYNC1LI1, STBD1, ATP6V1H, HSPB2, ADIPOQ, RPL7, PGRMC2, EIF3I, RNH1, FARSA, MYOZ3, PSMD1, MYOZ1, DNAJA4, ACTN1, YWHAB, HSPE1, HNRNPK, GRHPR, UBXN6, SAMM50, MPP1, NPLOC4, ECI1, AIMP2, GPX4, SPTB, OXCT1, APOO, GPT2, ST13, PPID, LYPLA2, ABCF1, KGD4, GRPEL1, PRDX1, SQSTM1, PSMA6, NTPCR, PRDX3, HSPA2, ATP1A1, SSBP1, RAP1A, ASPH, CES2, PSMC1, MAP2K1, PHYKPL, MAP4, MYH3, BPGM, CUL1, ECHDC3, CHP1, MRPS33, IDI1, CAP2, GSTM2, EPHX1, NES, CALR, HINT3, ENSA, NT5C, MYOM1, DDX3X, GSTP1, NQO2, TNNC1, MRPL44, DDX6, ISOC1, GLUD1, H2AX, MICU1, CLPP, STOM, NDUFS8, SARS2, CCT4, CYB5A, S100A10, PNPT1, FKBP3, COL6A3, KLHL41, ACADSB, GSTO1, DNM1L, ACO1, G3BP1, PITPNA, MPST, ECI2, HDGF, MAPKAPK3, SERPINA3, PGAM1, ALDH3A2, KNG1, PRUNE1, TWF2, ACAD8, UBA52, HEBP2, DYNC1LI2, ARHGAP1, HCCS, OLA1, HDHD5, CD38, MICOS13, NDUFS5, PDLIM3, NUBPL, ARG1, NUDT9, HMOX1, PDXK, MME, MYL6, NDUFAF3, VCP, EIF4A2, CASP14, AARS1, EIF3J, HSPA4, MRPS7, MT-CO2, DDX1, CAPN3, PRKAB2, TUBB2A, HSP90B1, CSTA, PGAM2, HNRNPA2B1, STAC3, PDAP1, AMPD1, PPP1R27, S100A7, SYNM, DEPTOR, XRCC6, PTGR2, NT5DC1, GDI2, PSMA5, MYPN, YBX3, CTSD, CHMP2A, COQ5, ADH5, SETD7, AIFM1, LASP1, PCBD1, OPA1, PSMD10, CCDC124, FUNDC2, TBC1D17, PREP, TMT1A, HADHB, NEB, CHMP1B, CTTN, WARS1, RPRD1B, PRMT5, SLIRP, GORASP2, AKR1B1, TCAP, NDUFV2, HNRNPUL2, TAF15, SNX3, GPD1, SUOX, NDUFA6, PCCB, NMNAT3, FXR1, COQ9, ATP5PO, PARK7, PPP2R2A, NT5C3A, UBAC1, CLIC4, SLK, CAPZB, HMOX2, MTX2, PFKM, CALD1, MYH6, TRIM25, NEDD8, CMBL, TIPRL, PDIA3, GRSF1, MRPS22, STRAP, ADPRHL1, PSMA4, SARNP, GADD45GIP1, NDUFS7, CRYAB, APOB, SPAG7, BANF1, HSPB8, MCEE, DNAJB5, ADSS1, TCP1, EPS15L1, STIM1, PSMB5, SYNJ2BP, CAPZA1, IGLL5, NAP1L4, DCXR, LAMA4, AGMAT, HDLBP, NSUN2, HMGB1, ADPRS, MRPS35, PRKCSH, TRDN, RPS11, AKR1C3, NONO, MRPL39, MGST3, LDHA, ECHS1, APOA2, KTN1, KPNA6, PCYT1A, MRPL1, CHCHD3, PSMA1, NUTF2, CRK, DDAH2, GSTT2B, HSPB1, NDUFC2, BAG3, HSPB6, RPL17, ECHDC2, ALDH1B1, ATP5IF1, DMAC2L, COPS4, PCMT1, NUCB1, BOLA3, LNPK, TSFM, PAICS, CFL1, EEF1A1, DHX9, PGD, PRPSAP2, ALDH1A1, CHMP4B, PEX19, COPS8, HSPB7, UBE2G1, RAB1B, EIF4G2, HNRNPF, ATPAF1, DMD, RPL5, COX5A, LAMB1, YWHAG, CLYBL, HMGA1, CAB39, SCRN3, PNPO, MSN, MRPS27, SERPINB12, TOMM34, SPR, SYNPO2, UQCRC2, MRPS18B, PAFAH1B1, RPL23A, PPTC7, ENO2, PHKG1, DHRS4, MYH11, FN3K, NIT2, NDUFA9, PPIL3, MYL1, LMCD1, NLRX1, RAB21, GBE1, COPS7A, IDH2, CNPY2, SNCA, ANK1, NIPSNAP3A, TATDN3, PPP3CB, PIP, TPI1, UNC45B, ACTB, KPNB1, SNX2, ARL6IP5, SUCLA2, SERPINF1, MYH2, RTN4IP1, ALDH5A1, S100A8, DCTN4, MAP2K2, FKBP2, RAB14, EIF5, NDUFA11, AKR7A2, EIF4B, RMDN1, LACTB, BZW2, ECH1, ASPA, IDI2, TOM1L2, ATG3, CMPK1, MDH1, HMGCL, CCT6A, AIMP1, IGFN1, CD36, RAC1, NDUFA13, ACOT9, PHB1, DLAT, BCAP29, STAU2, TNNI1, PALLD, MTRES1, ME2, FLOT1, SEC22B, PRKACA, ECPAS, GAPDH, FAF1, TFG, PSMD3, NDUFB7, ANXA5, ALDH4A1, FHL1, PEBP1, ANXA7, CSE1L, RPS6KA3, UQCC2, YARS1, SCCPDH, MYL4, CACYBP, FLOT2, ALDOA, COX19, TIMM50, PHYH, SH3GLB1, AK1, MRPL40, SERPINB6, GLOD4, HAGH, ROCK2, MCTS1, CBR4, CYC1, LYPLA1, H1-2, MTFR1L, UQCRB, LCP1, BTF3, OBSCN, OGDH, TXN, QARS1, LTA4H, AKR1A1, FLNB, SRPRB, HOMER1, RPS5, RCN1, HSPG2, INPP1, GYPA, DDB1, CRYZ, BLMH, ANXA4, PHKB, PSMD14, RPN1, KRT9, DCN, HPRT1, ALPK3, PA2G4, RWDD1, S100A4, HADH, YME1L1, GGCT, EIF3H, TMEM143, VCL, SET, SRP68, PPM1A, YWHAQ, CAND1, MDH2, PKM, NDUFA10, EEF1A2, APEH, EEF1B2, SIRT5, ATP1A2, MYL6B, PELO, MYL3, PSPC1, MRPL49, HSPB3, CLU, IPO5, COXFA4, UBE2M, MYH4, HNRNPL, ARPC5L, PPP3CA, WDR1, CIRBP, NDUFS3, ALDOC, CARS1, UCHL3, PMPCA, VPS29, HNRNPDL, CDC42, TMOD4, DSG1, VDAC2, NIPSNAP3B, DHODH, AQP1, UBA3, NDUFV3, TPM1, EIF3B, CCT5, SMTN, APEX1, PPP2R1A, PCBP1, PPP2R3A, CORO6, PANK4, GPHN, HK1, RRAS2, PHPT1, G3BP2, FKBP4, CKB, STX4, GRB2, TPPP, DYNC1H1, DENR, CFB, GMFB, FARSB, ATP5F1A, CZIB, MAP2K3, ACADVL, KPNA4, MRPS28, NDUFA5, DSP, PPP1R2, MYH7, CUL3, MYO18A, HSP90AB1, BTF3L4, RRAD, HINT1, SDHB, SBSN, NIPSNAP2, STUB1, TARS1, LUM, CNDP2, PSMD5, PRDX5, CMYA5, CAP1, STIP1, GLRX, UCHL1, FHOD1, DDX19B, FIS1, JPH2, MCCC1, QDPR, MYLK2, COX6B1, AKAP1, MLEC, TUBB, ELOB, PTCD3, COL15A1, C11orf58, ABCB7, PRDX2, RPL9, HBS1L, RTCB, PPP1R14C, RIDA, SPAG9, DNAJB6, FTH1, PRXL2A, FLNA, CYRIB, SIRT3, DDX17, CCDC127, ACTBL2, COQ6, MTDH, PLIN5, VPS4A, MYH1, TNNI2, ATP1B1, CSRP3, HNRNPC, PSMC4, DBNL, AHCY, SMTNL2, DAZAP1, STX7, LGALS1, ATP5ME, SLC4A1, EMD, OCIAD1, PSMB1, MTCH2, CYB5R3, SLC25A3, RPL38, MAPRE2, PSMA7, PUDP, XPO1, LETM1, CLASP1, RBMX, DIABLO, DNAJC19, CDSN, FAHD2A, MYOM2, PLAA, DYSF, PSMC3, MRPL46, EDF1, CST3, SCAMP3, A1BG, KLHL31, MIMS1, BNIP3, UGGT1, ACTN3, AK3, COL1A1, MVP, ATP5MG, S100A13, NDUFAF2, AHSA1, SLMAP, ERLIN2, SRSF4, CS, PSMD12, SYPL2, USP15, SKP1, FKBP5, CDC37, FBP2, SCP2, DDAH1, MECR, PDHB, PRKRA, CAMK2G, PGM5, XIRP1, PPP1R12B, TTR, AUH, VARS1, RANGAP1, CKAP5, EIF6, PRKAR2A, LYRM7, SPEG, CACNA2D1, VAPA, NDUFAF4, PYGB, YWHAZ, GCDH, PDHX, GALM, SERPING1, MYO1C, UQCRQ, HSPA5, MRPL9, OSBP, BPNT1, NUDC, DNPH1, HP, PLS3, ATP2A2, NPEPL1, SURF1, PLIN3, TPR, YWHAE, MAP2K4, UQCR10, SUMO2, TACO1, LDHD, GSTK1, HSDL2, CAMK2D, TPT1, RAN, RTN2, ATIC, ENO1, PUF60, CAVIN2, UGP2, PAM16, CLIC1, KPNA1, PACSIN2, NDUFB8, GAMT, RNPEP, NDUFB11, PVALB, HSPA9, ASS1, DDRGK1, ACAA1, RUVBL1, SPG7, EEF1G, PLPBP, PGK1, IST1, VDAC3, TRIM54, HDDC2, SVIL, NRAP, TMLHE, IMPA2, CDH13, HRC, MAPK12, NIBAN1, RAD23A, PLEC, PRKG1, PSMB7, ACOT13, SCO1, EEA1, NARS1, CPT2, CCT3, AHSG, PTGR1, UQCRFS1, DSTN, HRG, SLC25A12, METAP2, MYH8, IBA57, RTCA, ANXA2, GSTT1, REEP5, RAB2A, CAPZA2, MYBPH, NACA, EIF3E, RPS25, DCAF6, PPIF, IDH3B, PHB2, TRIM28, MCU, GPD1L, PARVB, MACROD1, GOT1, TXNDC17, TTC1, EPRS1, DYNC1I2, GSTM3, HNRNPAB, P4HB, GOT2, CAPN2, DSC1, PIN1, APPL1, NAXE, ARPC4, PAK2, ECHDC1, PPP3R1, GYG1, PPT1, TXNRD1, CNP, TTN, GSTZ1, CAPN1, DAP3, PLIN4, HSP90AA1, SOD1, DTNA, TUFM, RPS19, RPL24, MRPL50, KRT10, CP, TOLLIP, MRPL58, HOOK3, HBB, CDV3, ACTN2, CANX, DLD, ATP2A1, OPTN, HSD17B10, IDH3G, FGA, ILF3, NDUFS1, PAK1, COQ8A, AKAP12, CHCHD4, UBE2K
